Paper: PMC8505064
Gene lists read by software from the paper's tables and supplementary files (Rummagene). Names were converted to human gene symbols, whatever the organism studied; row order is not kept.

Column: JIR2021-6880036.nxml--Antigen
Genes (6): CD4, CD68, CD8A, MMP2, PECAM1, PTPRC
